Source: Rummagene, which extracts columns of genes from supplementary tables. Genes are given as human symbols even where the study used another organism, and not in the table's order.

Genes (475): AAK1, ABT1, ACBD3, ACKR3, ACP2, ACTB, ACTR5, ACVR1B, ACVRL1, ADAM17, ADARB1, ADGRG6, ADO, AFAP1, AHCTF1, AIMP2, AKAP10, ALDH18A1, ALDOC, ALG3, AMMECR1L, AMPD2, ANKLE2, ANXA11, ANXA5, AP1S1, AP1S2, AP2M1, AP4B1, APAF1, APRT, ARC, ARCN1, ARG2, ARHGAP21, ARID3B, ARL8A, ARPC5L, ARRB2, ASAP1, ASB2, ATG16L2, ATN1, ATP11C, ATRIP, ATXN1, AVIL, BACH2, BANK1, BIN3, BLNK, BLOC1S4, BMS1, BRD1, BRD4, BRPF1, BZW1, BZW2, CABLES2, CADM4, CAMSAP2, CANT1, CAPN15, CAPN2, CARM1, CASP1, CASP7, CAVIN4, CBFB, CCDC134, CCDC69, CCNK, CCNYL1, CCT2, CD274, CD276, CD40, CD48, CD84, CD86, CD9, CDC42EP2, CDC45, CDCA7, CDH2, CDK13, CDYL, CEP104, CFP, CHFR, CHMP1A, CHPF2, CHRD, CHST10, CHST2, CISH, CKAP4, CLCN5, CLDND1, CLIC2, CLMP, CLP1, CLTB, CMKLR1, COL27A1, COLGALT1, COQ2, CPD, CPSF4, CPSF7, CREB3L1, CREB3L2, CSF1R, CTDSP2, CTNNA1, CTR9, CTSC, CUL1, CWF19L1, DAAM1, DAB2, DAGLB, DAPK3, DAXX, DBNDD2, DCAF12, DCLRE1B, DCTPP1, DDHD1, DDR1, DDX20, DDX23, DDX46, DDX47, DDX5, DDX52, DEDD, DEK, DEPP1, DGCR8, DHX15, DHX30, DHX8, DHX9, DLG4, DLL1, DNAJA2, DOLK, DONSON, DPH2, DRAM2, DRG2, DTX2, DUSP12, DUSP4, DUSP6, EDC3, EFNA1, EHBP1L1, EHD1, EIF1AD, EIF2AK2, EIF2B5, EIF4A3, ELOVL5, EMP2, ENOPH1, ENTPD4, EPSTI1, ERI1, ESM1, ESYT1, EVI5, EXOSC10, EXOSC2, EXOSC4, EXOSC5, EXT1, FAAP100, FAAP20, FADD, FAM111A, FAM13A, FAM177A1, FAM20B, FARSA, FBXL18, FBXO4, FHOD1, FICD, FRMD8, FTSJ1, FUS, FZD7, GABPB1, GALE, GALK2, GALNT15, GCC1, GDI2, GHDC, GIMAP6, GIMAP8, GJA4, GLA, GLS, GLTP, GPATCH3, GPX1, GSDMD, GSK3B, GTF3C6, GTPBP3, HACD4, HBP1, HCN2, HDGF, HERC6, HEXIM1, HHATL, HIPK1, HMBS, HNRNPA1, HNRNPM, HOXC10, HPCAL1, HRAS, HSPA13, IFI30, IFNAR1, IGFBP2, IGFBP4, IKBKB, IKBKE, IL27RA, ILF2, IMPDH1, INPP1, IPMK, IQSEC2, IRAK1, ISG15, ITFG2, JRK, KAT2A, KAZN, KCNN3, KCNQ1, KDELR2, KDM8, KHDC4, KIF2A, KLF9, KLHL30, KLHL5, KMT2B, KMT5A, LACTB, LCLAT1, LETM1, LMNB1, LMNB2, LMO7, LPCAT1, LPIN2, LPXN, LRP10, LY86, LZTR1, M6PR, MACF1, MACROD1, MAN1A1, MAP3K5, MAPK8IP1, MAPRE1, MAST3, MAZ, MBD2, MBD3, MBP, MCRS1, MCUR1, MED27, MED9, MEF2D, MERTK, METAP1, MFHAS1, MICAL1, MICAL3, MLLT6, MMP14, MMP19, MOB2, MPDU1, MPV17, MRPS34, MVP, MYH8, MYLIP, MYO19, MYO1E, N4BP1, NAA15, NAF1, NARF, NCBP1, NCF1, NCLN, NDC1, NECTIN1, NES, NEU1, NFKBIB, NFRKB, NIT1, NME1, NOA1, NOC2L, NPC1, NRROS, NSMCE4A, NSUN5, NT5C, NT5C3B, NTN1, NUDT1, NVL, NXF1, OAF, PACSIN3, PAF1, PAFAH1B3, PAPOLA, PAPSS1, PARP12, PARP9, PCED1B, PDE8A, PDXK, PEA15, PGGT1B, PGM1, PGM2, PHRF1, PIGW, PIK3AP1, PIK3CB, PIK3CD, PIP5K1C, PITPNA, PKDCC, PKNOX1, PLAGL1, PLAGL2, PLAU, PLCB2, PLCG2, PLEC, PLEKHF1, PLEKHM3, PLOD3, PLXNA1, PML, PMM2, PMP22, PNP, POLR2A, POLR3D, POLRMT, POPDC3, PPA1, PPM1D, PPP1R14C, PPP1R15B, PPP1R1A, PPP1R9B, PRCC, PRDM1, PREX1, PRICKLE3, PRKAB1, PRKCA, PRKCE, PRKX, PRPF19, PRPF38A, PRR3, PSMB10, PSMB8, PSMB9, PSMD10, PSPC1, PTOV1, PYCARD, R3HDM4, RAB26, RAB31, RAB7B, RAB8A, RAD9A, RAE1, RANBP9, RAP2A, RAP2B, RARRES1, RASA2, RBAK, RBL1, RBM22, RBM6, RCC1, RDH13, RETREG2, REXO1, REXO4, RFK, RFX1, RGS18, RGS2, RHOJ, RIN2, RIPK2, RNF19A, RNF41, RNF6, RP2, RPL22, RPP40, RRP7A, RUVBL1, RXYLT1, SAE1, SAFB, SAP30BP, SASH1, SBDS, SCAMP2, SCLY, SDC2, SEC14L1, SEC24D, SEC61B, SEMA7A, SERINC5, SERPINB8, SFMBT1, SGF29, SGMS1, SH2B2, SH3BP5L, SH3GL1, SH3GLB1, SH3TC1, SHC1, SHTN1, SIGLEC1, SIX2, SKI, SLC12A4, SLC16A14, SLC25A28, SLC30A3, SLC35E3, SLC35F6, SLC35H1, SLC37A2, SLC39A11, SLC39A7, SLC43A2, SLC45A4, SLC4A2, SLC6A8, SLC7A7
Column: 41597_2026_7824_MOESM3_ESM.xlsx-8h-Unnamed_2

Genes (631): ABCA8, ABCA9, ABCC9, ABHD18, ABHD8, ABLIM3, ACCS, ACOT13, ACOX2, ADAM23, ADAMTS10, ADAMTS12, ADAMTS2, ADAMTS20, ADAMTS6, ADAMTSL2, ADAMTSL3, ADAMTSL4, ADD3, ADGRA3, ADGRF5, ADH5, ADK, AFAP1L1, AGA, AGAP2, AGRN, AIF1L, AKIP1, ALAD, ALG6, ALKBH2, ALMS1, AMIGO2, ANGPTL1, ANGPTL2, ANKRD46, ANKZF1, ANLN, ANTXR1, APLP1, APOO, APOOL, APPL2, ARHGEF26, ARHGEF28, ARHGEF6, ARL13B, ARL6, ARMCX2, ARMCX6, ARSA, ARSB, ARSK, ARVCF, ASAH1, ASB10, ASB12, ASB18, ASPM, ASPN, ATOSA, ATP1B4, ATP5MC3, ATP5PF, AURKB, AXIN2, BACE1, BARD1, BARX2, BBS7, BBS9, BCAM, BDH2, BHLHE41, BMP5, BMPER, BRCA1, BTNL9, BUB1, C1QTNF2, C1QTNF6, CACNA1H, CADPS2, CALCRL, CALHM5, CAPN5, CAPN6, CAPRIN2, CARF, CASQ2, CASTOR1, CAT, CAV1, CAV2, CAVIN2, CBR4, CBX6, CCDC14, CCDC191, CCDC34, CCDC62, CCDC8, CCDC80, CCDC9B, CCM2L, CCNB1, CCNG1, CCNG2, CD109, CD34, CDC25B, CDCA8, CDH13, CDK19, CDKN1C, CENPF, CENPI, CEP162, CEP250, CEP290, CEP55, CEP85, CERCAM, CETN2, CFAP20, CHODL, CHP2, CILP, CIP2A, CIT, CITED2, CKMT2, CLASP2, CLCN1, CLEC3B, CLSTN1, CLYBL, CMBL, CNTLN, CNTROB, COASY, COL15A1, COL1A1, COL3A1, COL4A5, COL5A2, COL6A6, COLEC12, COLGALT2, COPZ2, COQ6, COQ7, CORO2B, COX4I2, COX5B, COX7A2, COXFA4L2, CPE, CPED1, CRADD, CROCC, CSAD, CTH, CTTNBP2, CXCL12, CYB561A3, CYB5A, CYP2U1, CYP39A1, CYYR1, DAAM2, DACH1, DAGLA, DAPK2, DARS2, DBI, DBN1, DBP, DCAKD, DDAH2, DDIT4L, DDO, DECR1, DHCR24, DHRS3, DKK2, DNAJC19, DNAJC28, DNM1, DOCK6, DPCD, DPT, DSEL, DTWD1, DTX3, DUSP10, DUSP19, DZIP3, EBF2, ECHDC2, ECHDC3, EEPD1, EFCAB7, EGFLAM, EHHADH, ELN, EMCN, EOGT, EPB41L3, EPDR1, EPHX1, ERG28, ERO1B, ESD, ESR1, ESRRG, ETAA1, ETV1, EVC, EXTL1, EYA1, F8, FABP3, FABP4, FADS2, FAM114A1, FAM117A, FAM13C, FAM184B, FANCE, FBXL7, FBXO40, FBXO8, FBXW7, FER, FGD5, FGFR4, FHL5, FHOD3, FILIP1L, FKBP14, FKBP9, FMO1, FMO2, FMO4, FN3KRP, FNDC1, FOXS1, FREM2, FSD2, FSTL1, FUCA2, FXR1, FZD10, FZD2, GALM, GALNT5, GATB, GATM, GBE1, GGCX, GLB1L, GLT8D2, GNB5, GOLIM4, GOLPH3L, GPAM, GPIHBP1, GPR155, GPSM2, GPT, GPX8, GRB14, GRIA4, GRIP2, GTF2IRD1, GTPBP10, GUCY1A1, GUCY1A2, GUCY1B1, GULP1, HADH, HCCS, HDAC10, HDAC9, HDDC3, HDHD3, HDHD5, HEY1, HEYL, HFE, HIBCH, HLF, HMCN1, HMMR, HPN, HRC, HS3ST5, HSPA12B, HSPB3, IDH1, IFT122, IFT140, IFT25, IFT46, IFT80, IFT81, IGF1, IGFBP5, IGFBP7, IGSF1, IL34, IMMP1L, IMPA1, IRS1, IRX5, ISLR, ITGA11, ITGA8, ITGAE, ITGB1BP2, ITGBL1, ITM2A, ITM2B, JADE1, JAM3, JCAD, JUP, KANK3, KANSL1L, KBTBD3, KCNJ2, KCNJ8, KCNQ4, KIF11, KIF15, KIF20A, KIF20B, KIF3A, KLC4, KLHL13, KLHL23, KLHL24, KLHL31, KLHL33, KLHL7, KNTC1, KRT10, KY, LAMB1, LANCL1, LDB2, LEPR, LEPROT, LGALS1, LGALSL, LGI1, LGR4, LHFPL6, LIX1L, LMOD1, LNPK, LOXL1, LPIN3, LRIG3, LRP11, LRRC17, LRRC39, LRRC3B, LRRN1, LRSAM1, LTBP3, LTBP4, LUM, LYPLAL1, LYRM7, LZTFL1, MAD2L1, MAGED1, MAGEH1, MAGI1, MAMDC2, MAMSTR, MANEA, MAP2K6, MAT2B, MATN2, MAVS, MBD4, MBD5, MBIP, MBLAC2, MCC, MCCC1, MCEE, MCF2L, MCOLN1, MDH1, MECOM, MEF2C, MEIS1, MELK, MEOX2, METTL21C, METTL4, MEX3B, MFAP2, MFAP5, MGMT, MGST3, MICU3, MID2, MKKS, MME, MMP28, MN1, MPND, MPP7, MRGPRF, MRPL13, MRPL39, MRPS31, MSH2, MSRB2, MTERF2, MTFMT, MTFP1, MTMR11, MXRA8, MYADML2, MYH11, MYH7B, MYL2, MYL3, MYL9, MYLK, N4BP2, NADK2, NCALD, NCAPG, NCAPG2, NCAPH, NCEH1, NDUFA13, NDUFA5, NDUFA9, NDUFAF1, NDUFAF2, NDUFB10, NDUFB2, NDUFB3, NDUFC2, NDUFS1, NDUFS3, NDUFS4, NDUFS5, NDUFV2, NEIL1, NEU3, NEURL2, NICN1, NID2, NIPAL3, NIT2, NME7, NOTCH3, NOVA1, NOX4, NPR2, NPY1R, NQO2, NR3C2, NR4A1, NREP, NTRK2, NUDT12, NUDT18, NUDT2, NUDT22, NUDT7, NXPE3, NYNRIN, ODF2L, OGN, OLFML2A, OLFML2B, OMA1, ORC5, OSGEPL1, OXCT1, OXLD1, OXNAD1, OXR1, OXSM, P2RX6, P3H2, PANK1, PAPLN, PATZ1, PBK, PBX1, PCDH12, PDCD1LG2, PDE2A, PDE4A, PDGFD, PDGFRL, PECR, PEG3, PERM1, PGM5, PHLDB2, PHTF1, PHYH, PID1, PIGK, PIK3C2B, PIK3IP1, PIN4, PLAC9, PLCB4, PLCD3, PLCG1, PLCL1, PLEKHA5, PLEKHH2, PLEKHN1, PLGRKT, PLK4, PLXDC1, PLXNB1, PLXND1, POLI, PON2, POSTN, POT1, PPARA, PPARGC1B, PPIC, PPM1J, PPM1K, PPP1R14A, PPP1R9A, PRELID2, PRELP, PRICKLE1, PRICKLE2, PRKRA, PROM1, PROX1, PRR12, PRTFDC1, PRUNE1, PTCH1, PTGES3L, PTN, PTPRD, PUS10, PYROXD1, QPCT, QRSL1, QTGAL, RAB3A, RADIL, RALGPS1, RARG, RASL12, RASSF3, RBFOX2, RBL2, RCAN2, RECK, RERG, RERGL, RET, RFTN2, RFX5, RGMB, RGN, RGS5, RHOBTB1, RMI1, RNF128, RNF144A, ROS1, RPAIN, RPGRIP1L, RPS6KA2, RPS6KA5, RSU1, RTN4IP1, RUNX1T1, RWDD3, SBK2, SCOC, SCP2, SCPEP1, SCRN2, SEC14L5, SEC22C, SEL1L3, SELENOP, SEMA3C, SEMA6C, SENP7, SENP8, SERHL2, SFRP4, SFXN5, SGCE, SHCBP1, SHOX2, SIRT3, SIX4, SIX5, SKA2, SLC18B1, SLC22A17, SLC25A36, SLC25A40, SLC25A42, SLC2A12, SLC2A4, SLC35E4, SLC35F1, SLC38A3, SLC38A9, SLC40A1, SLC46A3, SLC4A3
Column: 41597_2026_7824_MOESM3_ESM.xlsx-8h-Unnamed_3

Genes (75): ACKR4, ADAM33, ADAMTS8, ADORA1, ADRB2, ALDH1A3, ANKRD10, ATP2B4, BMP1, CAMKK1, CCNQ, CDH23, CENPU, CERS4, CMTM3, CSPP1, CTSH, CXCR4, CYP26B1, DHX58, DNMBP, ECM1, ENO3, ENPP1, F13A1, FAM20C, FANCD2, FLVCR2, GIMAP4, GNPDA2, GPD2, GPX7, HAUS7, HDAC7, HOXD9, ICAM2, ITGA4, KCTD3, KLHL29, LARP6, MTSS1, MYBPH, NAGPA, NCK2, NFATC1, NMRK2, OAS2, OSBPL6, P2RY12, PAPSS2, PARP8, PCSK6, PDLIM7, PGAM2, PHLDB1, PLEKHA8, POMGNT2, PPFIBP2, PPL, PRRX2, PXDN, PYCR1, RAB40B, RCN3, RGS10, RGS4, RNPEP, SEMA6A, SERPINE2, SETDB2, SIX1, SLC2A8, SLC38A6, SLC39A13, SLC49A3
Column: 41597_2026_7824_MOESM3_ESM.xlsx-8h-Unnamed_5

Genes (575): AASDH, ABCC1, ABCC10, ABCC5, ABCD1, ABCD3, ABCD4, ACHE, ACO1, ACTC1, ACVR1, ACVR2B, ADAP2, ADGRA2, ADGRL1, ADI1, AFDN, AGBL5, AKAP8L, ALOX15, AMOT, ANAPC4, ANKMY2, ANKRD34A, ANKS1A, ANO8, AP5M1, APBB1, APIP, APLF, APLP2, ARHGAP18, ARHGAP32, ARHGEF11, ARHGEF15, ARMCX3, ARX, ASAP3, ASB14, ASB15, ASB16, ASF1B, ASPH, ATAD5, ATL2, ATM, ATP23, ATP2A3, ATP8B2, ATPAF1, ATXN7L1, B3GNT9, B4GALT4, B9D2, BCL9, BCORL1, BEST3, BGN, BIRC5, BLM, BLVRA, BPGM, BPNT1, BST2, BTBD8, C1QTNF7, C2CD5, CACNB1, CALM3, CAMK1, CAMK2A, CAND2, CAPN1, CAPN3, CARMIL1, CARNS1, CARS2, CASD1, CASQ1, CAVIN3, CBFA2T3, CBX5, CC2D2A, CCDC120, CCDC125, CCDC141, CCDC149, CCDC167, CCDC28A, CCDC39, CCND1, CCS, CCSAP, CD320, CD81, CDAN1, CDC42EP1, CDCA3, CDCA7L, CDH11, CDK1, CDK5RAP2, CDKN2C, CDKN3, CDON, CDR2L, CENPE, CENPK, CENPT, CEP164, CEP295, CEP44, CEP95, CHAF1A, CHAF1B, CHD6, CHD9, CHEK2, CHRNA1, CHST12, CHST7, CHTF18, CKAP2, CKAP2L, CLASP1, CLDN1, CLEC11A, CLK1, CLK4, CMPK2, CNNM3, CNRIP1, CNST, COL14A1, COL5A1, COL5A3, COL6A1, COMMD1, COMMD4, CORO6, CPAP, CPLANE1, CPPED1, CPQ, CPT1A, CRYL1, CRYZ, CSTF2, CTHRC1, CUEDC2, CYBRD1, D2HGDH, DACT1, DAG1, DCHS1, DCTD, DDX11, DEAF1, DENND6B, DEPDC1B, DFFA, DGKE, DGKZ, DGUOK, DHCR7, DHRS1, DHRS11, DHRS7C, DHTKD1, DHX35, DHX57, DIAPH3, DISP1, DLG5, DLGAP5, DMAC2, DMAC2L, DMPK, DNAH11, DNAJC24, DNAL1, DNASE1L1, DNM3, DOCK9, DOK4, DOP1A, DPF3, DPYD, DPYSL3, DSN1, DTD2, DTL, DUSP22, DUSP23, DYNLT3, DYRK1B, ECD, ECT2, EFHD1, EGF, EIF2AK4, ELK3, EMILIN1, ENDOV, ENGASE, EPB41L4A, ERCC6L, ERGIC3, ERMARD, ESPL1, ETV5, EVA1B, EVC2, EVL, EXOC4, FADS1, FAM135A, FAM151B, FAM161B, FAM167B, FAM171B, FAM20A, FAM50A, FAM76B, FAM8A1, FAP, FBLN2, FBN1, FBP2, FBXL6, FBXO25, FBXO9, FCGRT, FGF18, FHL3, FITM2, FKBP7, FN3K, FOCAD, FOXM1, FOXO6, FOXRED2, FRAS1, FRYL, FSD1L, FUNDC1, FUZ, FZD6, G2E3, GAB1, GALNT16, GALNT18, GALT, GBA2, GDPD5, GEMIN2, GEMIN8, GFM2, GGH, GIGYF1, GINS1, GINS3, GJC1, GLB1, GLI4, GLIS2, GLMN, GLT8D1, GMPPA, GNPDA1, GPC3, GPCPD1, GPI, GRB10, GUF1, GUSB, HACD1, HACE1, HACL1, HDAC11, HDAC5, HES6, HIC1, HID1, HINT3, HOXB7, HOXC6, HOXC8, HPF1, HR, HSCB, HTRA3, HYLS1, IDUA, IFI44, IFI44L, IFIT2, IKBIP, IL16, INKA2, INPP5J, INPPL1, INTS6L, INVS, IQCE, ITFG1, ITGA6, ITPR2, KCNC1, KCNH2, KDELR3, KIF22, KIF23, KIF24, KIF2C, KIF4A, KIF7, KIFC1, KIZ, KLF11, KLHDC1, KLHDC8B, KLHL17, KLHL20, KMT5C, KYAT3, LAPTM4A, LARP1B, LDB3, LDLRAD4, LHX6, LIG4, LIMS2, LIN9, LMAN2L, LMF1, LPAR1, LRPAP1, LRRC14B, LRRC57, LRRC66, LRRCC1, LRRK1, LRRN3, LSM14B, LSMEM2, LUC7L3, LYSMD4, LZTS2, MAFA, MAN2C1, MANBA, MAOB, MAP3K7CL, MAPK11, MAPK3, MASP2, MASTL, MCM10, MCM2, MDK, MEAK7, MED30, MEST, METTL17, MFSD6, MGLL, MINK1, MLLT3, MMAA, MMADHC, MMP15, MORC4, MPDZ, MPG, MPPE1, MRC2, MRPL40, MRPL44, MRPL48, MRPS22, MRTFA, MSANTD2, MSRB3, MTIF2, MTRF1, MTUS1, MXD4, MYBL2, MYH3, MYL1, MYO6, MYOC, MYOF, MZF1, NADSYN1, NCAPD3, NDC80, NDE1, NDN, NDUFAF5, NDUFS8, NEK1, NEK8, NEURL1B, NEXN, NIPA1, NKIRAS1, NMNAT1, NMRAL1, NPL, NPR3, NR1D1, NRP1, NSDHL, NT5M, NUF2, OBSL1, OGT, OLA1, OSBPL1A, OSBPL7, OSR2, P2RY1, P3H3, PAFAH2, PALB2, PALD1, PALM, PAN2, PAQR3, PASK, PAX7, PCDH17, PCGF2, PCK1, PCK2, PCM1, PCMTD2, PCOLCE, PDE6D, PDE7B, PDIA5, PEAR1, PEX7, PFDN1, PFKFB1, PFKFB2, PGK1, PGPEP1, PHETA2, PHKA1, PHKG1, PIAS3, PIBF1, PIGH, PIGO, PIK3CG, PIK3R4, PIMREG, PITPNM2, PITPNM3, PJA2, PLA2G4B, PLCD4, PLCL2, PLD2, PLEKHA2, PLEKHH3, PLK1, PLOD1, PLPP7, PLSCR4, PLXDC2, PLXNA3, PNISR, PNKD, PNPLA6, POC5, POLA1, POLE, POLM, POPDC1, PPARG, PPFIA4, PPIH, PPIP5K2, PPM1M, PPP1R12A, PPP1R12B, PPP1R3A, PPP2R3A, PRC1, PRCP, PRDX4, PREX2, PRIM2, PRKACA, PRKAG3, PRKDC, PRRG1, PRSS12, PSMG3, PTGFRN, PTGR1, PTK7, PTPRM, QPCTL, RAB29, RAB3D, RAB3IL1, RACGAP1, RAD51AP1, RAD52, RALGAPA1, RASGRP3, RAVER2, RBBP9, RBFOX1, REEP1, REEP4, REXO5, RFC3, RFESD, RFX2, RFXANK, RGMA, RGS12, RHOBTB3, RIDA, RMDN1, RPAP3, RPGR, RPUSD1, RSAD2, RUSC2, RXRG, SACS, SALL2, SAP30, SBK1, SCARB1, SCARF1, SCARF2, SDC3, SDCCAG8, SEC31B, SELENOM, SERAC1, SERPINF1, SFXN3, SFXN4, SH3BGR, SH3BP4, SH3GLB2, SH3KBP1, SHANK3, SHISA4, SHROOM4, SIAE, SIM1, SKA3, SKP2, SLC12A2, SLC19A2, SLC25A14, SLC25A45, SLC26A6, SLC29A1, SLC2A13, SLC36A4, SLC37A4, SLC47A1, SLC67A2, SLC8A1
Column: 41597_2026_7824_MOESM3_ESM.xlsx-8h-Unnamed_6

Genes (97): AACS, ADIPOR2, AGPAT5, AGT, AKAP1, ANGPT4, APOLD1, ARL4A, ART4, ASS1, BAG2, BDH1, CDO1, CH25H, CHL1, CLIC5, CNKSR1, COL16A1, COL8A1, CSRP3, CTIF, DCBLD2, DDAH1, DDN, DGAT1, DNAJB2, DNAJB4, DYNLL1, EGLN3, EN1, FST, FZD4, GEM, GNAI1, GOLM1, GPATCH2, GRAMD1B, HES1, HGF, HSDL1, ID3, IGSF8, IL2RA, IRF2BP2, ITGB6, ITPRIPL1, KCNE4, KIT, KLF4, LIMD1, LIN7C, LRP3, LRRC2, MAST2, ME2, MET, MFAP3L, MGST1, MYH14, MYO1B, MYOG, N4BP2L1, NOS2, NR4A2, NRXN1, NT5E, NTF4, PDE4DIP, PDE5A, PDLIM1, PKIB, PLA1A, PLA2G7, PLEKHB2, PLIN5, PNMT, PPIL4, PPP1R3B, PTGER2, PTGS1, PTPRF, RGS1, RHBDD2, RHOF, RIPOR2, RNF125, RNFT1, RTN4RL1, SERTAD2, SFRP1, SLC19A1, SLC1A3, SLC1A4, SLC25A13, SLC25A25, SLC2A5, SLC44A2
Column: 41597_2026_7824_MOESM3_ESM.xlsx-8h-Unnamed_7

Genes (769): AATF, ABCE1, ABHD17C, ABHD2, ABL2, ABTB2, ACAT2, ACER3, ACLY, ACSL4, ACSL5, ACTG1, ACTN1, ACTR2, ACTR3, ADAM19, ADAM8, ADAMTS1, ADAMTS4, ADAMTS9, ADCY4, ADGRE5, ADGRG1, ADM, AEN, AFF1, AFF4, AGO2, AIF1, AKAP12, AKNA, ALOX5AP, ALYREF, AMD1, AMPD3, ANGPT2, ANGPTL4, ANKRD1, ANO6, ANXA1, APBB1IP, AQP9, ARF6, ARG1, ARHGAP15, ARHGAP22, ARHGAP23, ARHGAP25, ARHGAP30, ARHGAP4, ARHGAP45, ARHGDIA, ARID3A, ARID5A, ARID5B, ARL5B, ARPC1B, ARPC2, ARPC5, ASB5, ASXL1, ATAD3A, ATF4, ATF6, ATOH8, ATP10D, ATP11A, ATP13A1, ATP13A3, ATP1A1, ATP2B1, ATXN7L3, AVPR1A, AZIN1, B3GALT6, B3GNT2, B4GALT1, B4GALT5, BACH1, BAG3, BAZ1A, BCAR1, BCAT1, BCL10, BCL2A1, BCL3, BDKRB2, BEND3, BHLHE40, BID, BIRC3, BMP2, BMP2K, BMPR2, BRD2, BRIX1, BRPF3, BTG1, BTG3, BTK, BYSL, C2, C3, CAD, CALR, CAP1, CAPG, CARHSP1, CASP3, CASP8, CBL, CBLB, CCDC6, CCL19, CCR5, CCT3, CCT5, CCT6A, CD14, CD163, CD180, CD200R1, CD22, CD24, CD37, CD44, CD53, CD68, CDC14A, CDK12, CDK17, CDKN1A, CDV3, CEBPB, CEBPD, CELF1, CEMIP, CEMIP2, CERS6, CFL1, CHCHD4, CHD1, CHD7, CHIC2, CHKA, CHRND, CHST1, CHST11, CHSY1, CIC, CLEC7A, CMIP, CNDP2, COL12A1, CORO1A, CPM, CPNE8, CRELD2, CREM, CRTC2, CRTC3, CRY1, CSF1, CSF2RB, CSF3R, CSK, CSNK1A1, CSRNP1, CTDP1, CTPS1, CTRC, CTSB, CTSS, CTSZ, CTTNBP2NL, CWC25, CYBA, CYFIP2, CYP1B1, CYP7B1, CYTH1, CYTH4, CYTIP, DBNL, DCAF10, DDX21, DDX27, DDX31, DDX39A, DDX3X, DDX49, DDX51, DDX54, DDX56, DEGS1, DENND2C, DENND3, DENND4A, DGKD, DHRS9, DHX33, DHX37, DHX38, DKC1, DLGAP4, DOCK8, DOHH, DOK2, DOT1L, DRAM1, DUSP2, DUSP5, E2F4, EAF1, EDEM1, EDNRB, EEIG1, EHD4, EIF2S1, EIF3A, EIF3B, EIF4A1, EIF4E, EIF4G1, EIF4G2, ELF1, ELF4, ELL, ELL2, EMB, EMG1, EMILIN2, EML4, EMP1, EMP3, ENC1, EPS8, ERRFI1, ETF1, ETS2, ETV3, ETV6, EVA1C, EVI2B, EXOSC3, EXOSC6, EXTL3, EZR, F5, FADS3, FAM110D, FAM168B, FBL, FBXO30, FBXO32, FBXW11, FCER1G, FERMT3, FES, FGD3, FGFR1, FGR, FJX1, FLNC, FLOT2, FMNL1, FOSL1, FOSL2, FOXK1, FOXK2, FOXP4, FSTL3, FTSJ3, FURIN, FYB1, G3BP1, G6PD, GAB2, GADD45A, GADD45B, GAK, GAR1, GART, GATAD2A, GCH1, GCN1, GEMIN5, GFAP, GFOD1, GFPT2, GJA1, GLIPR1, GLIPR2, GLIS3, GLYR1, GMEB1, GMEB2, GMFB, GMFG, GNA13, GNA15, GNL2, GNL3, GPAT3, GPATCH4, GPNMB, GPR157, GPR183, GPR4, GPRC5A, GPRC5C, GPSM3, GRK6, GRM4, GRWD1, GTPBP4, HAS1, HBEGF, HCK, HCLS1, HGH1, HIF1A, HIVEP2, HK1, HK2, HK3, HM13, HMGCR, HMGXB3, HNRNPA3, HNRNPF, HNRNPH2, HNRNPU, HPSE, HRH1, HS6ST1, HSD17B7, HSF1, HSPA5, HSPA8, HSPB8, HSPBP1, HYOU1, ICAM1, ID2, IER3, IER5, IER5L, IFNGR1, IFNGR2, IGF2BP2, IGSF6, IKZF1, IL10RA, IL13RA1, IL13RA2, IL17RA, IL1R1, IL1R2, IL1RAP, IL4R, IL6, IL6R, IL6ST, ILF3, INHBB, INIP, INO80, INPP5D, INSIG1, INTS6, IP6K3, IQGAP1, IRAK2, IRAK4, IRF1, IRF5, IRF8, ISG20L2, ITGA5, ITGAL, ITGAM, ITGB1, ITGB2, ITGB7, ITPK1, ITPKC, ITPR3, ITPRIPL2, JAK1, JAK2, JAK3, JMJD1C, JMJD6, KCNAB2, KCTD5, KDM5C, KDM6B, KHSRP, KIF21B, KLF10, KLF16, KLF5, KLF6, KLHL21, KLHL40, KPNA2, KRI1, KSR1, LAMC2, LAPTM5, LARP1, LAT2, LCP1, LCP2, LDLR, LENG9, LFNG, LGALS3, LGMN, LHFPL2, LIF, LIPG, LITAF, LMNA, LNX2, LONRF3, LOXL4, LPGAT1, LPP, LRRC25, LRRC32, LRRC59, LRRC8C, LTBR, LYAR, LYN, MAFF, MAFG, MAN1A2, MANF, MAP1S, MAP2K3, MAP3K14, MAP3K2, MAP3K8, MAP4K1, MAP4K4, MAPKAPK3, MAST4, MAT2A, MAX, MBOAT1, MCMBP, MCUB, MED15, MEDAG, METRNL, METTL1, METTL16, MEX3C, MFSD12, MGAT2, MICALL1, MICALL2, MID1IP1, MIDN, MKNK2, MLLT1, MMP9, MNT, MOB1A, MOB3A, MOB3C, MOV10, MPHOSPH10, MREG, MRM3, MRTO4, MSL2, MSN, MSR1, MTA2, MTHFD1L, MXD1, MYBBP1A, MYC, MYD88, MYF6, MYO1F, MYO1G, MYO9B, MYOD1, NAA25, NAB2, NABP1, NACC1, NADK, NAMPT, NAT10, NAV1, NCF4, NCKAP1L, NCKIPSD, NCOA5, NDEL1, NDRG1, NEDD4L, NEK6, NFE2, NFIL3, NFKB2, NFKBIE, NFKBIZ, NIFK, NIP7, NKAIN1, NKRF, NLE1, NLRP3, NOB1, NOC3L, NOC4L, NOCT, NOG, NOL10, NOL6, NOL9, NOLC1, NOP14, NOP2, NOP58, NOP9, NOS3, NOTCH2, NPAS2, NPLOC4, NPM3, NQO1, NRF1, NRG1, NSUN2, NUCLEOLIN, NUFIP1, NUFIP2, NUP153, NUP188, NUP205, NUP35, NUP50, NUP93, NXT1, ODC1, OLFM1, OLR1, OSER1, OSM, OSMR, OTUD4, P2RY6, PABPC1, PAK1IP1, PAK2, PANX1, PCGF6, PDCD11, PDE12, PDE4B, PDGFA, PDGFRA, PDPN, PELO, PES1, PFKFB3, PFKP, PGS1, PHC2, PHLDA1, PIK3R1, PIK3R5, PIM1, PIM3, PINX1, PISD, PITPNB, PLAUR, PLEK, PLEKHA7, PLEKHO1, PLIN2, PLK3, PLOD2, PLXNC1, PMAIP1, PNO1, POLR1A, POLR1B, POLR1C, POLR3E, POPDC2, PPAN, PPARD, PPFIA1, PPM1G, PPP1R15A, PPP1R18, PPP4R1, PPRC1, PRAM1, PRKCB, PRKCD, PRMT5, PROCR, PRSS23, PSEN1, PSME3, PSTPIP1, PTAFR, PTBP3, PTGER4, PTGFR, PTGIR, PTGS2, PTK2B, PTPN1, PTPN12, PTPN2, PTPN6, PTPN7, PTPN9, PTPRC, PTPRE, PTPRJ, PTPRO, PTX3, PUM3, PURB, PUS1, PUS3, PUS7, QTRT1, QTRT2, RAB15, RAB35, RAB7A, RAB8B, RAC2, RAI14, RANBP1, RANBP2, RANGAP1, RAP1B, RARA, RASA3, RASD1, RASGRP4, RASSF1, RASSF2, RASSF5, RBM14, RBM15, RBM15B, RBM18, RBM19, RBM28, RBM47, RBMS1, RCAN1, RCC2, RDH10, REL, RELA, RELB, RELL1, RELT, RGS14, RGS16, RGS19, RHBDD1, RHBDF2, RIN3, RIOK1, RIPK1, RIPK3, RMP64, RND1, RNF126, RNF19B, RNH1, RPF2, RPS6KA1, RPS6KA3, RRAD, RRBP1, RRN3, RRP1, RRP12, RRP15, RRP1B, RRP8, RRP9, RRS1, RUNX1, RYBP, S100A10, S100A11, S100A4, S100A6, S100A8, SACK1G, SACK1H, SAMD4A, SAMD4B, SAMD9, SASH3, SAT1, SBNO2, SCAF4, SDC1, SDCBP, SEC23B, SEC24A, SEC61A1, SELL, SELP, SEMA3F, SEMA4A, SEMA6B, SERP1, SERPINB10, SERPINE1, SERTAD1, SESN2, SETD1A, SF3B3, SF3B4, SFPQ, SFXN1, SGMS2, SH2B3, SH3BP2, SH3PXD2B, SHISA2, SHISA5, SIK3, SINHCAF, SIPA1L2, SIRT7, SKAP2, SLC10A3, SLC11A1, SLC15A3, SLC15A4, SLC17A9, SLC1A5, SLC20A1, SLC23A2, SLC25A5, SLC39A1, SLC39A14, SLC39A6, SLC39A8, SLC3A2, SLC41A2, SLC5A6, SLC61A1, SLC7A1, SLC7A11, SLC7A5
Column: 41597_2026_7824_MOESM3_ESM.xlsx-8h-Unnamed_9

Genes (574): ABCA1, ABCF1, ABHD17B, ABHD5, ABTB3, ACACA, ACAP1, ACAP2, ACKR2, ACOT9, ADAM15, ADAM9, ADAMTS15, ADAMTS5, ADAMTS7, ADAP1, ADCY2, ADGRD1, ADNP2, ADPGK, AEBP1, AEBP2, AGFG2, AGPS, AK6, AKAP11, ALCAM, ALG12, ALKBH1, ANKRD13B, ANKRD13C, ANKRD2, ANKRD33B, ANO1, ANO5, ANTXR2, ANXA7, AP1AR, AP1B1, AP1M1, AP2A2, AP2B1, AP3D1, ARAP1, ARF4, ARFGAP3, ARHGAP10, ARHGAP26, ARHGAP27, ARHGAP35, ARHGDIB, ARPC3, ARRDC3, ARV1, ASB4, ASCC2, ASH1L, ASNS, ATF1, ATF3, ATF6B, ATG7, ATIC, ATL3, ATOSB, ATP6V0A1, ATP6V1B2, ATP8B1, ATXN7, AXL, B4GALT3, BAG4, BAHD1, BAIAP2, BANP, BCL6, BCR, BDP1, BICRA, BMAL1, BMPR1B, BNC2, BOC, BRAF, BRAP, BTAF1, BTD, BUD23, CAB39, CACUL1, CAMKK2, CAND1, CANX, CAPRIN1, CASC3, CBARP, CCDC117, CCDC25, CCDC93, CCM2, CCNT1, CCT4, CD63, CD82, CD93, CDC42EP4, CDC73, CDK6, CDK9, CDR2, CEBPZ, CEP85L, CERS2, CFDP1, CFLAR, CHERP, CHST3, CHUK, CIAPIN1, CIART, CLEC16A, CLEC1A, CLIC4, CLINT1, CLOCK, CLPTM1L, CLU, CMTM7, CMTR2, CNKSR3, CNN2, CNOT11, COL18A1, COQ10B, CPEB2, CPEB4, CPSF2, CPXM1, CRIM1, CRISPLD2, CRK, CRYAB, CSF3, CSGALNACT2, CSNK1D, CSTF1, CTTN, CTU2, CUX1, CXCL10, CXCL9, CYBC1, DAPK1, DCAF1, DCP1A, DCUN1D3, DCUN1D5, DDA1, DDIT4, DDR2, DDX24, DDX50, DDX6, DEDD2, DES, DESI2, DGAT2, DHX29, DIAPH1, DIS3, DNAH17, DNAJB1, DNAJB9, DNAJC3, DNAJC5, DNTTIP2, DPH1, DPH5, DPP9, DSP, DUSP16, DYRK1A, DYSF, E2F3, E2F8, EARS2, ECE1, EDRF1, EFR3B, EFTUD2, EGFR, EGR1, EGR2, EGR3, EIF2B3, EIF3D, EIF3J, EIF4EBP1, EIF4EBP2, EIF4ENIF1, EIF4G3, EIF4H, EIF6, ELAC2, ELAVL1, ENAH, ENG, EP400, EPHA2, ERBB2, ERO1A, ESAM, ESF1, EWSR1, EXO5, F2RL2, FAM171A1, FAM222B, FAM43A, FAR1, FASN, FBLIM1, FBRS, FBXL5, FBXO28, FBXO31, FCHSD1, FEM1B, FGD2, FGL2, FHL2, FKBP5, FLNA, FLNB, FLOT1, FLRT2, FLVCR1, FN1, FNBP1, FNDC3B, FNIP2, FOS, FOSB, FOXO1, FOXO3, FPGS, FSCN2, FUBP1, FYN, G0S2, G3BP2, GABARAPL1, GADD45G, GAPVD1, GATAD2B, GCLC, GCLM, GFER, GIT1, GJA5, GLDN, GLUL, GMDS, GNA11, GNAI3, GNL1, GOLGA3, GPAT4, GPX2, GRAMD4, GRINA, GRK3, GRK5, GSE1, GSS, GTF2A1, GTF2H1, GTF3C4, GUCD1, H6PD, HAUS8, HDAC4, HDGFL3, HEATR3, HEBP1, HGS, HIPK3, HNRNPH3, HOGA1, HSP90AB1, HSP90B1, HSPA4, HSPA9, HSPB1, HSPH1, HTT, HUWE1, HYAL2, IFFO1, IGF1R, IGF2R, IL18, IMP4, ING5, INHBA, INO80D, IPO5, IPO7, IPPK, IQGAP2, IRS2, ITGA3, ITGB8, IWS1, JADE2, JMY, JPT2, KAT14, KBTBD8, KCNS3, KCTD20, KDM1A, KLF2, KLHDC4, KLHL15, KLHL18, KLHL2, KLHL25, KLHL41, KNOP1, KPNA4, KPNA6, KPNB1, KRT80, LIG3, LMBR1L, LMBRD2, LMCD1, LMO2, LONRF1, LOX, LPCAT2, LPIN1, LRFN4, LRP6, LRRC41, LRRC47, LRRC58, LRRC8A, LSP1, LYPLA2, MAD2L1BP, MAF, MAP1A, MAP1B, MAP3K1, MAP3K20, MAPK14, MAPK1IP1L, MARCO, MCRIP1, MCU, MDM2, MEAF6, MECP2, MED13, MED13L, MEX3D, MGAT5, MIER2, MINPP1, MMRN1, MOCS1, MORC2, MRC1, MSL1, MTCL1, MTHFD2, MTMR10, MTPN, MUSK, MYO5A, NANS, NAP1L1, NASP, NCKAP1, NDFIP2, NDUFAF4, NEK9, NFE2L1, NFE2L2, NFKB1, NFKBID, NFX1, NFYA, NINJ1, NIPA2, NLRC5, NMT1, NOL3, NOL8, NOS1, NR4A3, NRAS, NRCAM, NSD3, NT5DC3, NTMT1, NUCB1, NUDT21, NUP160, NUP54, NUP58, NUP62, NUP98, NUS1, OGFOD1, OGFRL1, ORAI2, ORAI3, OSGIN1, OSR1, OTULIN, OTULINL, P4HA1, P4HB, PAFAH1B2, PAQR8, PATL1, PBDC1, PCDH7, PCNA, PCNX1, PCSK5, PCYT1A, PDCD6, PDE4D, PDIA3, PDIA4, PDK3, PDK4, PDP2, PDPK1, PEAK1, PENK, PEX5, PFKFB4, PFKL, PGAM5, PGAP3, PHC3, PHF13, PHLDB3, PI15, PICALM, PIEZO1, PIGA, PKIG, PLA2G4A, PLAA, PLAT, PLEKHM2, PLP2, PLPP1, PLS3, PLSCR1, PLXNA2, PMEPA1, PMM1, POGK, POLG, POLR1E, POLR3B, POR, PPIL1, PPP1CB, PPP1R27, PPP1R3C, PPP2CB, PPP2R1B, PRDM2, PRDM4, PRKAR1A, PRKAR2A, PRMT3, PRR14L, PRRC2A, PRRC2B, PSMD11, PSMD3, PSMD8, PSME4, PTGES3, PTP4A1, PTPN18, PTPN23, PTRH1, PWP1, PXK, PYGL, RAB11FIP5, RAB12, RAB27A, RABGEF1, RAD17, RAD23B, RAD54L2, RALGAPA2, RAMP3, RAPGEF1, RASL11B, RBM17, RBPJ, RC3H1, RCL1, REST, RHOU, RIOK3, RIOX1, RLF, RMDN3, RMND5A, RNF111, RNF144B, RNF38, RNF4, ROBO4, ROCK2, RORA, RPIA, RPS6KC1, RSL24D1, RTCB, RUBCNL, S1PR1, SAMD8, SAMHD1, SART1, SBNO1, SCAMP4, SCN3B, SDAD1, SDE2, SEC23IP, SEC24B, SEMA4B, SENP2, SFRP2, SGK1, SGPL1, SHMT2, SHQ1, SIAH2, SIMC1, SKIL, SLC12A9, SLC20A2, SLC22A23, SLC25A24, SLC25A37, SLC26A2, SLC27A4, SLC30A4, SLC30A5, SLC30A7, SLC35E1, SLC35G1, SLC38A2, SLC39A10, SLC41A1, SLC43A3, SLC4A7, SLC6A6, SLC7A8
Column: 41597_2026_7824_MOESM3_ESM.xlsx-8h-Unnamed_14

Genes (622): AARS2, AASDHPPT, ABCA5, ABCA9, ABCB6, ABHD18, ABLIM3, ABRA, ACAA2, ACAD11, ACADL, ACADM, ACADS, ACADSB, ACADVL, ACAT1, ACBD4, ACCS, ACE, ACO2, ACOT11, ACOT13, ACOX3, ACSF2, ACSL1, ACSL3, ACSS1, ACSS2, ACSS3, ACTA2, ACTC1, ACTG2, ACTN2, ACTR1B, ADAM23, ADAMTSL2, ADAMTSL5, ADCY5, ADD3, ADGRL4, ADIPOQ, ADRA2B, AGAP2, AHCYL2, AIFM1, AIG1, AJUBA, AKAP1, AKT3, ALAS1, ALDH6A1, ALDH7A1, ALS2CL, AMER1, AMIGO1, AMN1, ANGPT1, ANKRD24, ANKRD39, ANTXR1, ANXA4, AP2A1, APBB2, APOE, APP, AQP4, ARHGAP24, ARHGEF28, ARHGEF6, ARL14EP, ARPP21, ART1, ASB10, ASB18, ASPN, ASPSCR1, ASXL2, ATG4C, ATP1B1, ATP2A2, ATP5F1A, ATP5F1D, ATP6V1G1, ATPAF1, ATPAF2, ATRNL1, AUH, AURKB, AUTS2, AXIN2, B4GALNT1, BABAM2, BCL9L, BHLHE41, BICRA, BORCS6, BRD3, C1QBP, CADM3, CALCRL, CALD1, CALHM5, CAMK2B, CAPN7, CARNMT1, CASKIN2, CASQ2, CATSPER2, CBFA2T2, CBX4, CCDC102A, CCDC22, CCDC8, CCDC92, CCNG2, CCPG1, CD34, CDC7, CDK19, CDR2L, CDS2, CEP250, CEP290, CEP83, CFL2, CHCHD3, CHCHD6, CHP2, CIPC, CIT, CLCN3, CLCN4, CLIP4, CLN6, CLPP, CLSPN, CLSTN1, CLUH, COBLL1, COG4, COL28A1, COLEC12, COMTD1, COPG2, COQ4, COQ5, COQ6, COQ8A, COQ9, CORO2B, COX10, COXFA4, CPED1, CPT1B, CPT2, CREBL2, CRLS1, CRY2, CS, CTF1, CTIF, CTNND1, CTSF, CUEDC1, CXCL9, CYYR1, DAAM2, DAB2IP, DALRD3, DBT, DCAKD, DCLRE1A, DECR1, DELE1, DENND2A, DENND6B, DES, DGAT1, DHRS4, DHRS7, DHRS7B, DKK3, DLC1, DLL4, DMXL2, DNAJC28, DNASE1L3, DOK7, DPP4, DPY19L3, DPY19L4, DPYSL2, DSEL, DUSP8, DVL1, E2F6, EBF3, ECH1, ECM2, ECSIT, EGR3, EIF4E3, EIF4EBP2, ELN, EMC10, EML2, EMSY, EN1, ENDOG, ENPP4, ENTPD5, EOGT, EPHX2, EPN1, EPN2, ERF, ERMP1, ESRRA, ETAA1, ETFB, ETFDH, ETFRF1, EVI5L, EXD2, EXOC6B, F8, FAAH, FABP3, FAH, FAM53A, FBLN5, FBRSL1, FBXO40, FBXO46, FBXO6, FBXW8, FCGRT, FDX1, FEZ2, FGFRL1, FGGY, FHL5, FIZ1, FMO2, FOXS1, FRA10AC1, FREM2, FSCN2, FZD1, FZD10, G0S2, GALNT16, GAS6, GATA2, GCNT1, GDE1, GGA1, GHR, GLCE, GLRX5, GLT8D2, GOT1, GOT2, GPAM, GPC1, GRAMD1A, GTF2IRD1, GUCY1A2, GUCY1B1, HABP4, HACL2, HADH, HADHA, HADHB, HAUS8, HCCS, HDHD5, HECTD4, HES1, HEXD, HEYL, HIBADH, HLTF, HLX, HOMER2, HPS3, HSD17B8, HSDL2, HSPA12B, HTATSF1, HYI, IBA57, IBTK, ICA1, ID3, IDH1, IDH2, IDH3B, IFIT1, IGDCC4, IGF1, IGFBP7, IMMT, INSR, INSYN1, IRF2BP2, IRX5, ISCA2, ISYNA1, ITGA2B, ITGB6, ITIH4, ITPR2, JAM2, JCAD, JCHAIN, JUP, KANK1, KANK3, KANSL1L, KATNB1, KCNB1, KCNJ8, KCNMA1, KCNQ4, KCTD15, KDM4B, KGD4, KIF13A, KIF21A, KLF12, KLF15, KLF2, KLHDC3, KLHL24, KLHL31, KPNA5, KREMEN1, KRT80, LAMA4, LAPTM4B, LARS2, LBX1, LGALSL, LGR4, LIAS, LIN37, LIX1L, LNPEP, LNX1, LOXL1, LPL, LRIG1, LRIG3, LRP5, LRRC39, LSM14B, LTBP3, LTBP4, LYPLAL1, MAGIX, MALSU1, MALT1, MANEA, MAP2K5, MAP3K20, MAPT, MAST2, MATN2, MAVS, MBD5, MCCC2, MCF2L, MCRIP2, MDH1, MDH2, MDK, MECOM, MEF2C, MEGF8, MEGF9, MEOX2, METTL21C, MFAP3L, MFGE8, MFN2, MGST2, MIB2, MID2, MIEF2, MIGA1, MIGA2, MINDY2, MIPEP, MIPOL1, MITF, MKRN2, MLYCD, MMACHC, MPC2, MPHOSPH9, MPP7, MRAS, MRC2, MRPL33, MRPS12, MRS2, MTFP1, MTFR1L, MTHFSD, MTR, MVD, MXRA8, MYCT1, MYEF2, MYH14, MYH7, MYL2, MYL3, MYO10, MYO1B, MYOM3, MYOZ2, N4BP2, NAA35, NCKAP5L, NCOA7, NDRG2, NDST1, NDUFA9, NDUFAB1, NDUFB10, NDUFB11, NDUFS1, NDUFS8, NDUFV1, NEBL, NEO1, NET1, NEURL1B, NFAT5, NHSL1, NIPAL3, NIPSNAP2, NNT, NOSIP, NOSTRIN, NOTCH3, NPHP4, NPRL3, NR2F6, NR3C2, NR4A2, NRAP, NT5C1A, NT5DC3, NTRK2, NUBPL, NUDT13, NUDT16, NUMA1, NYNRIN, OLFML2B, OPLAH, OSBPL11, OTUD1, OXA1L, OXCT1, OXNAD1, OXR1, P3H2, PACS1, PALM, PAM16, PANK1, PANK4, PARD3B, PATJ, PATZ1, PBX1, PCCA, PCDH12, PDE1A, PDE2A, PDE3A, PDE3B, PDE5A, PDE7A, PDGFRL, PDHA1, PDK1, PDK2, PDLIM1, PDP1, PDPR, PDZD8, PELI3, PEX1, PGM5, PHACTR2, PHB2, PHC1, PI16, PIGQ, PINK1, PIR, PITPNM1, PITX1, PITX3, PKD2, PKIA, PKNOX2, PLA2G6, PLD1, PLD3, PLEKHG2, PLEKHG3, PLEKHH2, PLIN1, PLK2, PLSCR3, PLXDC2, PLXNB1, PMP2, PNMT, POLD2, POLH, POLQ, POLR3H, PPA2, PPARA, PPCS, PPIF, PPM1K, PPM1L, PPP1R12B, PPP6R2, PPTC7, PRDX2, PRELID2, PRELP, PRICKLE1, PRKAG1, PRMT9, PROB1, PROSER2, PROX1, PRR12, PRRX1, PSMG4, PTCH1, PTGES2, PTPMT1, PTPRG, PWWP2B, QDPR, RAB28, RADIL, RAI1, RAMP1, RAPGEF4, RASGRP2, RASIP1, RASL11A, RAVER2, RBKS, RBL2, RBMS2, RECK, REX1BD, RFX5, RGMB, RGS3, RGS5, RHBDD2, RHBDD3, RNASEH2A, RNF125, RNF44, ROCK2, RPS6KA5, RSBN1L, RSPO3, S100PBP, SBK1, SCAPER, SCOC, SCP2, SCPEP1, SDHC, SELENOP, SEMA3G, SEMA4C, SENP7, SERHL2, SETBP1, SFRP4, SFRP5, SGO2, SH3D19, SHE, SHOX2, SHROOM4, SIK2, SIRT3, SIRT5, SIX5, SKA2, SLC22A3, SLC25A12, SLC25A29, SLC25A3, SLC25A36, SLC25A4, SLC26A11, SLC27A1, SLC35E4, SLC37A1, SLC38A4, SLC47A1, SLC4A3, SLC7A2
Column: 41597_2026_7824_MOESM3_ESM.xlsx-12h-Table_S3_Lists_of_differentially_expressed_genes_DEGs_at_each_time_point_versus_uninjured_control_for_rat_and_pig_separately

Paper: PMC13748583 (part 2 of 6)
